Gene lists read by software from the paper's tables and supplementary files (Rummagene). Names were converted to human gene symbols, whatever the organism studied; row order is not kept.

Genes (973): FAM124A, CMTM7, BATF, SASH3, LPAR1, SERTAD1, GATA2, IL7R, NFKBIA, UHRF1, PRAMEF8, VAMP8, ORAI1, ARHGEF10, IP6K3, MPST, HLA-DRA, SH2D6, PLEKHA4, SLC19A3, APOLD1, CD68, TGFBI, ADORA3, CCR5, IGDCC4, FLT1, C1QTNF5, TNFRSF10B, LOXL2, SMTN, SLC1A7, ATF3, RPS6KA1, ARL17B, HEBP2, MSR1, HOXB2, C2CD4B, RAB13, IFI16, ARHGAP23, MEX3A, DPRX, CFD, CYTL1, MSN, MDFI, SOX30, S1PR4, ZSWIM6, DCN, CSN2, C18orf54, FA2H, FRYL, TGFBR1, TGFB2, CRB2, SLC7A7, ADAM18, RFX4, GON4L, S100A9, GP9, CMTM3, TAGLN2, COPS7B, PKN2, DNHD1, GEM, CD44, TMEM40, SLC38A2, SLC31A2, JMJD6, HVCN1, KIAA1958, WNT6, SPR, OR4A5, KLK15, HMOX1, RBM6, EPHB4, SLA, FLI1, SLC7A9, P2RX7, STEAP3, NFATC4, TUBB1, GPR62, KIF5B, KRTAP8-1, NYNRIN, CCDC102A, SIGLEC1, GFAP, PF4, C20orf141, B3GNT8, METTL21A, CCDC88B, RNF122, UPF2, BAG3, RBM47, F2RL1, TBL1Y, FOXF1, MORC4, LRP2, S100A4, GBP2, ATXN3L, MMP9, ACSL5, MAP3K4, CAT, AANAT, ACKR5, IRX6, S100A2, EVI2B, FANCB, IFITM2, MOB3C, RRBP1, FAS, S100A10, TNIP2, KIF19, RGS3, B3GNT5, FPR1, G0S2, VRK2, IFIH1, BAZ1A, LCP1, EHD2, PFKFB3, RGL3, INMT, MT1B, POLD1, ITPKB, MCM7, ELF1, PLXDC2, CP, ANO6, CDKN1C, IRF5, OR5B3, SLC6A12, ITGAL, PIGR, TSPO, PARP8, DTHD1, SPZ1, LEF1, LRRC1, CTSS, IFI30, LRRC32, PLP1, PIK3R5, NEK7, FMR1NB, HOMER3, NUPR1, RELL1, TIMELESS, SHISA5, TLR4, ZNF692, LLGL2, NFE2, CENPT, PKD1, DCAF8L2, ZBTB20, KANK2, DNAJB1, DOCK5, C1QB, BICC1, ICOSLG, RNPEPL1, KCNJ2, VASP, HIPK2, OR52E8, FAM167B, STARD13, TCIRG1, APLNR, KRTAP4-11, CASP7, ZCCHC13, TACR3, GLI1, MICB, SIRT7, OPHN1, MS4A12, DOK1, LYVE1, SAMSN1, CBX2, OR6B3, ITGAX, KRTAP9-3, PLAUR, KIF1C, SLC16A3, RXRA, S100P, KRTAP12-3, PNLIP, MITF, ITGA6, TMC6, CLEC2B, CDC14A, C1R, CARD16, NPL, ZFP36, SPATA13, ERMN, SRSF10, BAGE4, HLA-DPA1, CASP12, SLC9A3, KATNAL2, C20orf96, NUAK2, C4B, AQP4, UNC13D, BCL6B, OR7A5, PPP1R18, ZBED6, PLIN3, LIMK2, HOXC9, KIR2DS3, EVC2, TSSK1B, ZNF497, MAGEB6, COL4A2, ACIN1, DDIT4L, C1QTNF6, EPCIP, CSF1R, PLIN4, SSX5, NCKAP5, ZNF710, MYBPH, CASP5, CLIC2, CECR2, S100A8, CHD7, LILRB5, PALLD, UGT8, WEE1, CFH, FAM89A, CYP27B1, TNFSF14, CDC42EP1, TRIM31, BTBD18, FANCC, C3, TTLL6, OR5B2, SPINK8, SLC10A1, OR13J1, FXYD5, TBX2, AIM2, DSG4, CD300A, HSPA6, MLKL, FCGR2C, CCR1, GIMAP2, HLA-DMB, P2RY6, CDKN1A, TLK2, GLI2, ALOX5, COL4A4, YBX1, OR11G2, CARD6, LY86, ARMS2, NRAP, HLA-DQA1, CERS2, RNASE3, CD86, XCL1, USP2, LITAF, CARD8, CRYAB, NOS3, FXYD3, ZBTB1, MYO1E, ELOVL7, MYH6, LY96, PGLYRP4, C19orf33, HOXB9, TNFRSF1A, PRKX, SAA2, OR52E6, FCER1A, EDA2R, STX17, KLHL6, SYK, CCDC66, PROK2, GAB1, C11orf96, SMC1A, GTSF1, GAGE2B, PPFIBP2, P2RY2, ZBTB7B, REEP3, PIK3CG, CNKSR3, HIC1, RALGDS, SLC6A9, ZNF620, CXCR4, KCNJ10, BNIPL, BLK, LPP, TCL1B, BAIAP2L1, CYBA, HYDIN, PPAN-P2RY11, ADM, ADCYAP1R1, PPIAL4G, FOXL2, HLA-DOA, CYP2F1, IL21R, DDAH2, LRRC2, HLA-DRB4, RXFP4, NGFR, NUDT3, PARP14, UNC45B, BIRC5, PRR14, MACF1, OTOS, SLC15A3, RRAD, CDH20, TRIM47, COLEC12, CD93, CARD10, CSAG2, CGN, ZFP36L2, FAM181B, SCGB2A1, CD163, OR6B1, IKZF1, CHORDC1, CHI3L1, AGFG2, BOK, PXK, BANP, RNF130, ANKRD60, SART1, HCLS1, PIK3AP1, RFTN2, ANLN, GNG11, REP15, HSPA1A, ANTXRL, KCNE4, TH, SFRP1, MYBPC1, DNAJC3, TTLL10, PIEZO2, BST2, MECOM, TLR8, MICALL2, PAIP2B, WSCD1, AK4, S100A12, INHBB, MID1IP1, BCL6, CD37, INVS, SELL, DHX34, ACTL6A, ANAPC16, ELK1, BACE2, SNX31, FOXJ1, EMP3, SLC7A2, SUCNR1, IFNE, GZMH, TMC8, HLA-DRB1, PIM1, DTX3L, BTC, C9orf153, GJA4, EPS8, IL4R, HSPB1, CA2, ANGPT2, ADAMTS1, ARRDC2, DSE, PGAM2, PKN3, PMAIP1, HSPA1B, RASAL3, POMZP3, RASSF8, DUSP1, NBPF15, NPHP3, ABCA6, TNFRSF10A, CLEC5A, EGFLAM, MAP4K5, HSD17B1, PADI2, LRRD1, PODN, TNFAIP3, KCNQ1, PDLIM4, C4orf51, C9orf152, ARHGAP29, RTP3, RBPMS, ITGB2, PLBD1, DOK3, GPR179, SLAMF8, SERPINH1, OR52I2, SHCBP1L, GPR4, NXN, RASGRP3, CALD1, TRIP10, TUBB6, MKNK2, ANKDD1B, IL10RA, F13A1, SYTL4, TNFRSF1B, ITGB1, HIGD1B, ZNF850, RNF216, ZNF705G, CNN2, BTNL9, GOLIM4, HSPA2, HSPB2, ELK4, EFNA1, GDF11, PPP6R1, IQGAP1, HSD17B7, LILRB3, NLRP4, CXCL1, SERPINA1, IRF8, ACRBP, PHOX2A, PRAMEF12, TET2, TMEM95, LPXN, REST, TYROBP, MAGEA6, OR56A4, TM4SF1, HMBOX1, SACK1B, RASL12, PRSS33, BARHL1, PXN, HPX, GPR82, TGFBR2, GADD45G, TOB2, METRNL, ZMIZ2, PARVG, SCARF1, IGF1R, RCC1, RBM14-RBM4, SPI1, RNF133, TRAF3IP3, MYO10, SAP25, LRRC25, LCTL, PREX1, SRGN, RNF183, FOS, PPP1R13L, KRTAP1-3, KLRG1, NAIP, ICAM2, MS4A14, CCDC149, PNP, CLDN14, GNRH1, QKI, MYO1F, GADD45B, LGALS9C, ACAN, ESM1, PPP1R3B, RIN3, CDH19, RGL4, SCGB2A2, CAPS, DOCK9, NFAM1, CD22, PSMD10, SECTM1, LTF, PIP4K2A, IL18R1, RAMP3, EDDM3A, VNN2, ELF4, CHEK2, FLG, WDFY2, CHI3L2, SRRM5, C1QA, CHRM4, GPR141, DLEC1, COL27A1, SPEF2, S1PR3, ZFHX2, MILR1, ATP11C, SH3TC2, ITPRIPL2, ZNF652, ERAP2, PCDH1, GLP1R, FKBP5, PIRT, NID1, ANGPTL4, CLMN, ARGLU1, RHOJ, NBPF11, TEP1, LYG1, DOCK6, OR5M9, RUNX3, FMO3, MED19, FSD2, UBE2C, OSR1, CR1L, CHD1, TAS2R40, CEP350, PARD3, SHISA3, OTUD7B, MS4A6A, SOCS3, S100A5, PPIC, HPSE2, CSRP2, AQP1, WDR72, LCN10, CPVL, LAIR1, CYTIP, MIXL1, LILRB1, WNT2B, NPFF, RAB27A, HSD11B2, TRIM22, PLSCR1, NDE1, PROM2, RNF180, VSIG4, IRF7, RNASE2, GCLM, ITGA1, RUNX1, STARD8, PIWIL1, CLDN15, ROM1, WFDC11, PLA1A, CDH26, TLR2, SPACA7, SLC45A3, NFASC, SLC5A3, CLIC1, PAFAH2, IL3RA, SLC47A2, KRT74, GPR17, HOXC11, ITPK1, SERPINA3, CR1, RPA4, UNC5B, SEMA3F, CTNNA3, AKR1C3, PLK5, AHNAK, IRF1, CCL2, AZGP1, DNAJA1, ATAT1, HERC2, MYOT, SPEN, KIAA0040, NFIA, HLA-DQA2, PECAM1, EMCN, ANP32B, COL8A2, MAPKAPK2, ZC3H12C, GNLY, APOBEC3A, ZFHX3, P4HA1, STX2, PEG3, ATOH8, HIP1, RANBP3L, CGA, STAB1, STON1-GTF2A1L, DRD5, FCGR2A, PRELP, HLA-DRB5, SPANXN1, BRD3, KCNG2, ANTXR2, KLHL17, FOSL2, ZIC2, ASXL1, RFX8, LAMA4, HOXB1, PHEX, TBX3, CFI, IL1R1, C1orf87, CPA5, SERHL2, ADAMTS16, MRPL10, MS4A4A, AFF1, RELB, GMPR, SP1, BTN3A2, NEK6, TNXB, RHBDF2, STON2, PLEKHH1, TDRD5, FRMD4B, LPIN3, PHF8, RGS1, IL2RA, P4HA2, KLF2, WWTR1, IRAK2, TCF12, LILRA3, UBQLNL, PRSS54, TAF3, DSC2, TBL1X, C19orf25, FLCN, YAP1, ABCC9, LBP, SFN, LRRC4B, PGF, C19orf81, GDF15, EIF4G3, CASP1, LRP5, SLC17A9, TOR1AIP2, ACSS3, CD14, FZD7, ODAM, IFITM1, GJC1, VWA3B, SH2D4A, TIPE2, CCDC70, TFEB, FCGBP, MRGPRF, FGR, EVI2A, TEAD4, FGFBP2, SLA2, TCAP, CEP104, MFNG, CHST4, ZDHHC3, POT1, ANKRD30A, TTK, HDAC1, TBX15, ZIC3, KRT79, PLOD1, CLDN5, C1QC, TJP2, P2RY8, FPR3, KIAA1755, ABCA8, HSD3B7, VPS18, IGF2BP3, OR5AK2, MOB1A, C6orf118, TK1, RCCD1, COL4A5, ALKBH1, PLAC8, BTN3A1, EMP2, KHNYN, EFCAB3, EMP1, DLL1, XIRP1, CLEC18B, SYNGR2, MS4A7, ALOX5AP, TREM2, CABP2, TXNIP, PTPRC, DENND2D, CLEC1A, C5AR1, KRT83, PAPOLA, FOXO4, AKR1C1, ARMC3, CASP4, PNISR, SLC16A1, TGIF1, UGT2A2, PCK1, CCNA2, ITGB5, IGLL5, TNFRSF10D, GABRE, HLA-DQB1, TEKT4, LRRC71, LHFPL2, NWD1, ITGA10, INPP5D, SPP1, ISYNA1, QDPR, AEBP1, SLCO1A2, TMEM119, PEX6, CISH, SLC22A7, CMKLR1, ADAMTS9, ANKRD40, BCL3, TRIM56, ITGB4, TEF, OR5M8, NPC2, SLC4A1, BCAS1, FTSJ3, ST6GALNAC3, DEFB116, MDM4, ABCC3, CFHR3, TGM2, MAGEB5, NEDD1, SMO, SWAP70, LDLR, SLCO4A1, FAT2, IL33R, OR4K5, CASKIN2, IGSF9, SIPA1, SCIN, SLC4A11, CEACAM1, WDFY4, MPZL2, SLC5A11, FCGR3A, PPBP, FOXD1, GNG12, DUSP16, OVCH1, BIRC3, NKX6-2, IL17RB, STAC3, LECT2, EBI3, C4A, TNFRSF12A, MIA, CSAG1, PRAM1, KLK6, TAS2R16, MAFF, NT5DC4, S100A11, NACC2, NPNT, RAPH1, ARPC1B, ANGPT1, RAP1GAP
Column: 12967_2023_4254_MOESM4_ESM.xlsx-upregulated_DEGs_in_GSE122063-The_details_of_upregulated_DEGs_in_GSE122063
Caption: DEGs screened from the GSE122063 and GSE132903 datasets, resulting in 115 overlapping MitoDEGs (Fig. **4**)  Additional file 4: File S2. The expression levels of DEGs/MitoDEGs in GSE122063 and GSE132903

Genes (1601): SCG3, HCN1, DLGAP2, ZNF843, CLEC2L, ARHGEF25, MTMR9, VDAC1, OLFM1, TBR1, GAS2, RIMBP2, HTR2A, EGFL6, NRXN3, PRC1, LINGO1, DLX2, SLIT1, KCTD8, FGF7, MATN2, GRIK1, HMGB3, KCNG3, FHL2, GNG13, TASP1, DNAH5, PPEF1, TIRAP, SSX2IP, RAD23B, SLC22A9, SVOP, PCCB, TOX, CCKBR, ACOXL, ATOH7, PDZD7, PITX1, ADCY1, CACNG3, ANKRD7, TUBB4A, FLRT3, GPR68, CACNB2, KHDRBS2, OR7G2, BRMS1L, PRSS12, CYP17A1, GTF2H4, MTX2, PCDHB10, LEFTY2, SLC35D2, SGTB, HBG1, SHD, SLC2A13, CERS3, NDUFA5, HSFY2, PIGL, SLC45A2, NLGN4Y, NXPH1, TEKT3, TDRKH, CIRBP, PEX11B, TADA2B, CHRM2, GK5, OXGR1, F8A2, BEST4, DMGDH, TMEM163, ADRA2A, CORO2A, SYNGR3, LANCL2, GPR88, GLMN, TTC8, NKX2-3, SLC32A1, ZFR2, CITED2, AP1S1, CAMK2D, PLCXD3, GRM3, ATCAY, CKMT1A, KCNJ6, BCAS2, PSD3, CAMSAP3, CES5A, CMAS, ZNF57, CRYGD, ADCY2, BCL2L11, GAD2, MPPED1, CDH10, KRT5, METTL15, KCND2, PIGZ, CPXM1, BBS1, PCDH20, SNAP25, SEZ6L, CASP2, ATP6V1G2, EPHB6, TRAP1, CLIP3, ARL4D, NTSR1, TCHH, SSTR1, ELMOD3, TMEM114, SLC25A27, FILIP1L, PIAS2, ZSCAN5B, RRH, SYT16, ARMC6, TBCC, SLC47A1, RFTN1, PPIA, OCM2, SYN3, HTR7, SLC9B1, FAM133A, CBLN2, ACTR3B, FAM81A, SUV39H1, CPNE4, PFN3, CNTNAP5, SYT5, PCDH19, WDR7, ATP1B1, CCNH, ANKRD34A, MDH2, VWDE, KRTAP10-10, SLC25A14, PAK1, PRKAG1, UBLCP1, FAR2, PRKAR2B, STXBP1, SLC16A6, FSTL5, DYNC1I1, MDH1, GPRIN2, ANKRD55, CITED1, STMN2, NXPH2, SCN11A, FOXRED1, SLC67A1, DUSP2, PPP3CB, EXT1, FLT3, KLK5, R3HDM1, KCNMA1, FMO1, FSTL4, EIF4E1B, C5orf52, COL12A1, HPDL, PAK3, GAS7, PSMG1, ADAMTS3, EDN3, ADAM11, ZWINT, SLITRK4, TMEM177, MLLT11, ECEL1, MRPS25, SYT3, MYL5, OPCML, ZDBF2, GPC5, CNR1, WASF1, ASMT, BAIAP2L2, ALS2, EFR3B, PDE6H, FGF9, CACNG1, CDH13, TMEM233, ZNF25, GLRB, SERPINB8, TRUB1, VSTM1, AIF1L, ZNF441, GNG2, TAF7L, PDE10A, RABGGTA, PCSK1N, GALNT9, SLC45A1, RIT2, CACNB3, RFC3, GABRG2, ONECUT2, NEK10, CLSTN3, DYNLT3, CAP2, BDKRB2, RIMS1, GLT1D1, OTOF, RET, DLD, ARL4C, RPP30, GALE, SH3BGRL2, SLC6A17, ZNF691, NKAPL, CACNA1G, VCY, AGL, CDH18, TMEM151B, SUN3, SPINT2, ALKBH3, G6PD, RDH12, CTAG1A, KCNB2, LGALS8, TUBB3, FAM131A, RBP5, RELL2, RNASE13, TIGD3, PLA2G4D, MRAP2, LHFPL4, LRRK2, AP1S3, PKP3, RFPL2, NUDT11, SORCS1, STMN3, SLC9A6, MCF2, DDN, CALHM3, VSTM2L, CACNA2D3, DYDC2, SYP, MET, MYO15A, NAP1L3, TMSB15B, EFNB3, SLC7A4, GULP1, PTPRO, CLVS1, COL19A1, NETO1, IPCEF1, CYP46A1, SLC26A4, CARTPT, NECAB2, NDRG3, WDR86, COPS4, CNIH3, SLC16A11, PLD3, UBE2QL1, ZAN, SPHKAP, WDR54, SYNJ1, AFG3L2, OR11A1, VIT, COG1, SYBU, ARC, RAC2, FMNL1, AFF2, ASPDH, HMGCS1, KCNQ3, CLGN, ADPRHL1, MAGEE2, KCNT2, FTCD, FAM174B, CEP41, ACTG1, COPS7A, HECTD2, CST11, DDX27, GUCA1B, TIMM13, ZNF385C, RNF175, C5, CHRDL2, SCN3B, WNT10B, B9D1, VEPH1, GINS1, TM7SF2, GLP2R, SH3GL2, TSPAN7, ZCCHC12, KCNH5, ANKRA2, QTGAL, P2RX5, CDKN3, KLHL35, UCHL1, ZNF385B, GJB6, ATP2B1, CHRFAM7A, OVOL2, MAPK8IP2, DLK2, DHX57, CREG2, FBXO4, SKA3, PRICKLE1, NMUR1, FBXO16, NUF2, RARRES1, TMEM200A, PIP5K1B, NECAB1, CALML3, CLDN16, TCEA2, CAMLG, TP53I11, TMEM82, NMNAT2, XPNPEP3, DGKA, NLRP3, NEUROD1, EEFSEC, MKX, ACY3, TARBP1, FKBP1B, TRIM37, ZNF385D, LIN9, SULT4A1, USP11, PPP1R14C, RIMKLA, LOC728392, EID2, EPHX3, RASL11B, PIM2, DNM1L, SPINK2, RBFOX3, CCDC24, TMPRSS11D, DHX36, OCA2, ARL9, BEND4, DNAJC6, AK8, SYT7, CYP4F3, ATP6V1A, ICAM5, THNSL1, EBNA1BP2, TMEM61, TCERG1L, LCE1C, INA, GRIN3A, PACSIN1, SEZ6, ITGAM, OCIAD1, RWDD2A, ATP2A2, C17orf107, UROS, TSPAN16, PARM1, RFPL3, LANCL1, TAC3, CCNA1, ZNF304, DOK6, ZNF599, PRSS3, SOSTDC1, SORBS2, STRA6, NT5DC3, FASTKD3, FCRLB, ELF2, LEFTY1, DNAH1, EMILIN3, DIRAS2, PDE7B, RNF123, ABLIM2, ABCD2, ZMAT4, TUSC3, PAMR1, ASB16, ERLEC1, ELMOD1, LDB2, RPH3A, HTR1E, PRDM2, RTF1, RGS17, HAS1, BCL11A, FABP1, SLC7A8, LONRF2, STAT4, NMU, MCM4, SYNE1, TSTD1, GRIK2, TOLLIP, CAMKK2, CD33, SLC9A1, GOLT1A, TRIM67, HTR3B, TRAPPC6B, STAR, CADPS, NRIP3, CD8A, NDST4, GABBR2, SNX4, SLC4A10, PNOC, RCAN2, MYO5B, RUNDC1, HTR2C, P2RX3, FBLL1, FXYD7, SYCE1, FRS3, FRMPD4, LRRC38, LY6H, ST8SIA3, C20orf203, G3BP2, CYP4X1, ATP1A1, C22orf31, COLQ, PCDH8, CCL3, C11orf87, PPP2CA, NTNG1, EID2B, ATP2B2, LCE3C, FBXL6, GABRA5, TMEM169, SLC6A7, BSCL2, CRYM, EPHX4, CHAF1B, EPHA5, GLRA2, IL2RG, LIN7B, ZNF215, MAP2, LRRC40, OLA1, WSCD2, ZBBX, GAL3ST3, ELOVL4, RTN4R, PRR22, PPM1M, CHCHD6, ATP4A, GSTT2B, TMX4, PNMA6A, CA6, RSPO2, SNAP91, RBM24, PPIAL4A, NLK, FNDC5, GJD3, CLSTN1, ENPP5, USP5, HSPBP1, SDIM1, RNFT2, GAST, CELSR3, NDFIP2, PNMA3, P4HTM, DYNC2LI1, OLFM4, GNB5, CA12, NOVA1, FAM47E, ARHGAP20, SLC1A6, WIF1, SPG7, LRRC20, NCEH1, ACTA1, GRB14, DRP2, ATP6V0A1, FAM163B, GRIN2B, AP1M2, GABRA4, ZNF681, PAX9, GABBR1, DLX1, RBM3, GPHN, NUDT14, AMPH, HTR1D, LIN28B, ATP13A2, KLHL14, SCLT1, GOLGA6C, STYK1, LYLDT1, ANXA13, CA11, KCNC2, GPRASP2, OPN3, KCNJ11, MDGA1, MAP7D2, SLC25A31, RTP1, SUB1, CEP15, INPP5J, IMMP1L, NPY, SLC7A14, GSTO2, KLK7, PCLO, MAGEL2, GOT1, WDTC1, OR10A7, SEC14L5, NXF2, MUCL1, EFNA3, TIAM2, GDI1, CDC7, SAMD14, INHA, CTXN1, CCNL2, IL36R, CRHBP, BCAP29, ALDH1A3, ATP6V1C1, PRPH2, GARNL3, UTP14A, TSPYL1, SCN2B, KRT7, MBTPS2, WBP2, CASQ1, PLEKHG4, KCNF1, UNC5A, TWIST1, KRT222, NUDT7, SFMBT2, TAC1, COL5A1, DRD2, UTS2, PCDH11Y, PREPL, BEX2, LDHC, RTN4IP1, DZANK1, CABLES2, CTXN3, PRPS2, PCDH11X, KCNIP4, CREB3L1, ACTR10, PITX3, ALB, LIPC, EXTL1, DEPDC5, TOM1L1, DACH2, SYT1, BEND5, SAMD13, ITGA4, LMO4, HAPLN4, ATP6V0E2, FBXO34, NEURL2, SPEF1, IFIT1B, CRH, CACNG8, GRIA3, RPRML, PTPN3, RHOV, YEATS4, NCALD, PCSK2, ABCA10, TUBA4A, CPLX1, PCSK1, PNMA2, CDH7, MAEL, ACP2, PAK6, TYRP1, SRSF12, TADA1, MTMR7, PPL, SYT4, CISD1, KBTBD12, REEP1, SPIN3, IDH3G, ANKRD30B, GSS, RHEBL1, GALNTL6, PLXNA4, CDC42EP3, VSNL1, INPP4A, SRGAP3, MYT1L, VIPR1, SCN2A, STMN1, LCN15, PAQR9, GPR132, SLC22A10, DDX10, CABYR, PRNP, GSTA4, PODXL2, ATP6V1B2, NDRG4, SLC25A22, ATP1A4, UBL4B, TMEM132D, ANKRD29, SUCLA2, PDXP, VAX1, CLDN4, KALRN, GHITM, SARS2, SMAP2, SLC25A32, MYH7, HS3ST2, OPA1, SCFD2, CCK, FAM3C, GPLD1, RANBP17, TTC9, KIT, OSBPL10, TMEM132E, FOSB, PAIP1, SLC10A4, FBXL19, GABRD, HES5, SMPX, FBXO40, PRMT8, MED27, SLC13A5, FANCM, MOXD1, SCG5, CHD5, C6orf120, SNX10, ARHGEF7, NRGN, SIDT1, SPCS1, LRRTM4, ARHGAP36, KCNS1, PHYHIP, GPR22, OLFM3, CHML, PCP4, SOHLH2, ATP6V0C, GABRA1, GDA, STEAP2, CDT1, ABCC12, COL24A1, OAT, KCNJ4, PCDHA11, PCP4L1, CCNB1, KCNJ3, PDK1, HPCAL1, CMA1, RIPK3, COX18, TMOD1, NANOG, SH3GLB2, KCNS2, GSTZ1, CTXN2, MECR, TRNP1, FGF12, SLCO1C1, PRKCG, EPDR1, ZSCAN1, PDE1A, HIVEP1, ENTPD3, MRTO4, BEX1, RAB6C, FAM135B, ANKRD24, TMEM234, VDAC3, NETO2, CRTAC1, PAX7, BEX5, COQ4, AGBL4, SLC22A17, PGAM4, CPB1, PHKG2, TAF9, YWHAH, SV2B, GRP, NNMT, CHGA, HSD11B1L, QPCT, CEP72, CLEC3B, SEZ6L2, EGR1, ZNF529, CDNF, GGT7, SS18L1, ST8SIA5, SULT2B1, FBXL16, AQP11, ABCA5, BRF2, XK, YWHAZ, PVALB, LSM4, NKD2, GLS, CNNM1, ARHGAP44, TAGLN3, FAIM2, C1orf74, MAP1LC3A, TCEAL4, HDAC9, ACTN2, CDK5R1, EXOC3L4, CD200, NECAP1, ACOT7, BEX4, UBXN10, DDX25, TMEM130, DMKN, LRRN4CL, DAB1, ANO3, DOLK, HPCA, FREM3, SYNPR, ITPR1, PBOV1, KCTD1, SLC17A6, RNF41, COL13A1, SYT13, ZNF391, TUBG2, ENTPD6, MAP2K1, NDST3, CALM3, CYP2C8, TSPYL6, INSM2, RPGRIP1L, SNCA, ZFP2, ARF3, WEE2, ENO2, CCDC125, MEIS3, ATL1, UBE2T, PIP5KL1, GNG3, BSN, PITHD1, PDP1, HIF3A, C3orf80, ROBO2, ANXA6, TRAPPC2L, BCL2L15, CAMK2A, IMP4, FIBIN, LYPD6B, CAMKV, MED24, SHROOM2, ENSA, HAPLN1, BCAT1, NOA1, PGRMC1, NFRKB, LEKR1, CDH8, SPON2, ZNF414, NLRP2, COQ3, KRABD1, SPRYD7, PAH, TPBG, PSCA, GXYLT2, NAPA, VSTM2A, RGS7, CAMK4, SPTSSB, MYH14, SLC16A14, NPM2, LPCAT4, DMXL2, KDELR3, ADRA1B, TMEM151A, KRTAP5-4, FGF14, HOPX, C6orf136, INSM1, TRIM36, LIPJ, DBNDD1, GYPA, XKR4, ASTN1, MPP7, EPHA3, MLIP, PRSS35, DRGX, PKIB, ACTR3C, C1orf94, YWHAB, GDAP1L1, MBLAC2, GABRB3, C5orf22, CAMKK1, ADARB1, DLGAP1, B3GNT4, OSCP1, STX1A, TDO2, DHRS11, SLC9A7, ICA1, PTPRN2, GPR61, CLDND2, SMYD2, ARK2C, RAB27B, MORN4, RANBP2, MANBAL, OR13D1, ARPP19, FAM171A2, SUSD1, ASB2, MCHR1, GFRA2, LCLAT1, CACNG2, E2F1, MCHR2, OTUB2, LGI2, TNNI1, ZBTB24, SORCS3, CUL2, HOXC12, NIP7, MAPK12, SAMD12, ANKH, SLC13A4, ASS1, CREB3L3, LZTFL1, GYPE, KCNV1, HLF, EPB41L4B, ATRNL1, VRK1, RXRG, KRT17, C14orf132, SERTM1, RTN3, CDSN, COLEC10, EGR4, SLCO2A1, ANO1, MAGEF1, KDM4D, EDAR, C1orf216, F12, CDK5, PPM1H, GLCE, UCHL5, CDH9, LRFN2, MRPL15, SMPD3, CCDC34, MYB, ATP2B3, NUDT18, MEF2C, ZNF280B, GAD1, INSL3, ELAVL2, BHLHE22, ABCC8, C1QTNF4, TAAR5, BFSP1, BASP1, MPO, RFK, PATZ1, USP9Y, TUBA3C, VWC2, MTHFD1L, FGF13, NAV3, CSMD1, FCER1G, KLHDC7B, BMPER, ZNF446, MB21D2, UTF1, HDAC5, MTCH2, RHCE, SDR16C5, SCML4, RPE65, SCAI, STEAP1, B4GALT6, PTPN5, PRKAR1B, DMRTC1, PCDHAC2, TMEM191C, SEH1L, RARA, NPTXR, CNTNAP2, SRD5A1, MFSD6L, PRKCE, SH2D5, CABP1, ARHGAP32, PIGW, HTR4, PPP4R4, FBN1, HS6ST2, CCDC85A, NEUROD6, CTSO, PPM1E, COQ6, POLR3F, GREM2, NIPAL2, HSD17B8, ANKRD31, TXNDC16, TXLNB, ASMTL, RAB3A, IL33, PSEN2, PSORS1C2, PPARGC1A, GPCPD1, ARMCX5, PXDNL, PPP1R2, PPFIA3, KCNK4, KIAA1217, PDCD2L, VAT1L, HPRT1, PROP1, VGF, ZFPM2, SLITRK1, NME5, LNX1, SH3BP5, RRAGB, AACS, TBC1D9, KIFAP3, TRIM7, ATP6V1H, VPS33A, TIPRL, PNCK, PGM2L1, ARMC9, SPATA7, CDKN2D, ZWILCH, SLC35A1, TRIM9, SLC12A1, KCNAB1, IDH2, GABRB2, NOS2, MICAL2, GRIN2A, TEKT5, ATP6AP1, RUFY2, SYTL2, PRAMEF5, AASDHPPT, TLCD1, PTCD3, PNMA5, ZNF287, DLG3, SLC38A1, IGSF8, SMYD3, YWHAG, ERI2, ATP6V1E1, DGKB, MAP3K9, TRPC4AP, TANC2, HSPA12A, PREP, SATB2, CIDEA, C1QL3, LETMD1, RCHY1, PPM1J, GABRA3, ISLR, SLC30A3, TPI1, RPS4Y1, RIPPLY2, NEFM, SCG2, DRD4, SHISA9, DDX28, MAGI1, ASTE1, SNX8, VTA1, UBE2V2, TRIP13, C12orf42, PTF1A, CFAP263, ADCYAP1, FCAMR, ME3, NSF, SYN1, TFAP2D, ZNF214, SLC22A6, NIF3L1, CYB5R5, BDH1, MAP2K4, GHSR, KCNE2, BAAT, MBLAC1, GPRASP1, IL1RAP, NAPB, PHLDB2, SCN5A, FRMPD2, DIRAS1, ARMCX4, CHRNB2, ZNF730, KIAA0319, PYDC1, SPRN, CCDC136, LRRC26, GNPDA2, PITPNM3, GRM7, AHI1, TMEM158, ZNF540, HSPB3, SERPINF1, CMPK2, RBP4, ANKRD16, DOC2A, SCGB3A2, PEX11G, VPS33B, TMEM182, ARPP21, NPB, FAAH2, ELOVL1, TUBB2A, SCARA5, SCAMP1, SAXO4, NCDN, TRIML2, KRT81, ARHGEF9, PAX2, GLIPR1, LRTM2, SFTPD, RRP1, NELL2, PFN2, CROT, ELANE, RUNDC3A, FAM178B, SLC4A1AP, AP1M1, ARX, GRM1, DIRAS3, MAP1A, JAKMIP1, GALNTL5, KIRREL2, NEFL, PLA2R1, PTTG1, MPPED2, PPP2R1A, CHRNA7, ITFG1, TUBA8, PRDM12, ACOT4, HDC, NGEF, APBA2, FNDC9, RASAL1, ZNF449, FBN3, TMEM59L, KIF17, CACNA1B, DLG4, ENC1, FBXW9, HS6ST3, NAP1L5, ZNF184, ROPN1, ZNF365, SST, DCLK1, SLITRK5, SCN9A, ALOX12B, FCN3, DCAF16, GOLGA6A, PLK2, ELAVL4, CELF5, MAL2, ADAM23, CHN1, PCYOX1L, GLS2, KIF3B, ALKBH6, CHRM3, ABHD2, SCN4B, DGAT2, FBXW7, SPMIP2, DOCK3, CHRM1, SLC4A8, MSH2, SLC27A2, IDS, RD3, LRRC8B, GRK6, CA10, DDX24, NPR3, PDZD4, INO80D, CDH3, OR10H2, UNC13A, UBE2N, CRMP1, PPME1, PKP2, SERAC1, KITLG, EXOSC5, NIT2, CCNB3, CAMK1G, DLX5, GPI, RGS6, FIBP, KLC1, DLX6, FARSA, ADHFE1, DUSP4, KIAA0513, C17orf58, HMGCLL1, NOXA1, MAPK13, CDCA5, UQCRC1, RAB40C, TRIM54, BCAS3, ZDHHC23, POU3F1, CCT6B, TBC1D7, GPM6A, AP3B2, NELL1, OXCT1, GOLT1B, CFAP184, PRSS55, NRSN1, USP14, SPRYD3, SLC8A2, IFT52, PDE1B, WFDC2, SHANK2, SLC25A12, FRAS1, CLPTM1, WDR17, TMEM67, STARD9, SYN2, ATP1A3, PTH2R, CNTNAP1, SRRM4, CHSY3, CUX2, CBLN1, MSTO1, PKNOX2, RIMBP3, EPCAM, SGSM1, PTPRR, HSD17B6, RTN1, TSPYL5, NNAT, KRTAP10-12, SLC12A5, SLC38A8, BDNF, MNS1, TRAM1L1, TUBGCP5, LY6D, VIP, GAP43, RAB6B, MYLK3, TMEM128, DKKL1, DGKI, RMI2, RNF187, NPTX2, MAGED1, HTR5A, RDX, EEF1A2, GSTM4, TAF4B, DCX, CRYGN, PIGB, NUFIP1, AMN1, FADS3, PNLDC1, WWC2, ADRA1D, KLRC1, THY1, TMEM97, CDKL4, TOX2, ZIM2, NIPSNAP1, ARL6, OGFOD1, SYNGR1, FRMPD1, ASF1A, DNAJC25, TMEM17, ARHGDIG, ALDOB, BBS7, CRABP1, YTHDC1, STXBP5L, EGR2, KDM5D, ABCG4, RASGRF2, NRN1, KCNA5, KCNA3, ACCS, CHGB, NPY2R, CCDC68, EPHA10, CALM1, C2orf80, CYP26B1, GPRIN1, OR2L13, ACTR1B, KLHDC9, RWDD2B, DLG2, NAP1L2, PRKAA2, LNP1, CLYBL, B3GNT7, GABARAPL1, MADCAM1, C1QTNF9, GPR158, VLDLR, IDUA, FXYD6, CBLN4, MYLK2, MYLK4, LRRTM1, COX10, CPNE9, SLIT2, OGDHL, WDR47, MOAP1, NT5E, PRRT1, SCN8A, PEX7, PABPC1L2A, DCAF4, MTFMT, GRIA4, LAMB1, PCDHB7, CALB1, WNT3A, COL11A2, NEFH, SLC27A4, RBM11, PRMT6, EFHB
Column: 12967_2023_4254_MOESM4_ESM.xlsx-downregulated_DEGs_in_GSE122063-The_details_of_downregulated_DEGs_in_GSE122063

Genes (445): FOXO4, MKNK2, NAPB, TBC1D9, CPLX1, CHGB, JAZF1, HERC1, GOT1, RIMBP2, MRTFB, FBXW7, NDFIP1, KIFBP, YWHAG, PTH1R, TSPAN13, ITM2B, PNKD, PGAM1, RGS7, INPPL1, NRGN, YWHAE, CDH13, ITPKB, DLC1, TAGLN3, GNG2, SATB2, ZNF93, ADCY1, AK5, KCNV1, PGAM4, MUC1, KCNK1, KLF2, CCK, PGRMC1, CLDN5, SYT13, GLO1, PPFIBP2, SFMBT2, RAPGEF3, B3GNT6, NELL1, SLC30A3, TSPO, GRINA, ADGRL1, EPHA4, ATP6V1H, DYNC1I1, FZD9, MT2A, HEY2, ZBTB20, G3BP2, RBM6, ICA1, SNX10, BGN, HIGD1A, CAPS, SVOP, NT5DC3, MYOT, SLC6A12, STRIP2, RTN4, SH3GL2, NBPF8, KIFAP3, FBXO34, PPP3CB, CNNM3, LDOC1, SERPINA3, HAUS2, ADCYAP1, VPS35, RAB13, TNS3, SULT4A1, MLKL, SYNJ2BP, UBE2N, NBPF10, NACC2, MRPS30, BRWD1, TM2D3, BTBD10, HYDIN, SLC16A14, BEX2, SYTL4, TP53I13, PCSK1, SYN2, RBM14, NEFM, DYNLT3, MAP4, PDP1, BCL6, ST6GALNAC5, TMEM106A, CFLAR, PNMA1, SCN2B, NAP1L5, NME1, BTBD8, PLIN4, CYP26B1, ZNF160, PRKCB, EIF2AK4, GPM6A, GABRA2, SLC5A3, FBXL2, GLRB, ATP6V1B2, LIME1, OMG, FGR, ELMOD1, LRFN5, CCKBR, LRRC32, INA, CENPB, INTS13, NBEA, NMNAT2, PRKCG, STAMBPL1, TRIM36, PDE9A, TRABD, NUDT11, ITPR1, UBALD1, TCEAL6, AASDHPPT, ANO3, ADAM22, SLC16A9, SORBS1, LLGL1, COX19, STAT4, PEX11B, BEX4, C2orf80, CSRNP1, MAP2K1, SYNPR, PARP10, ATP6V1G2, MORF4L2, HOPX, AHNAK, GPRASP2, SLC12A5, NDE1, KRCC1, ATP1B1, ITGB5, NPTX2, GABBR2, CALY, SST, ERICH3, MLLT6, SERPINI1, PDCD4, DCLK1, SCRIB, NAP1L2, TMEM130, FGF12, RSPO2, PIANP, NECAB1, SYAP1, TOMM20, TUBB2A, BSG, VSNL1, NPY, CPLX2, ZNF223, DCLRE1C, SLC25A18, GADD45G, C1QTNF1, YWHAB, NOTCH1, RASL12, TUT7, TEAD2, THOC2, GABRA5, SIPA1, DDIT4L, CKMT1A, PPP3CA, ACSS1, LEP, TAF13, RTN1, REPS2, SUCLA2, FOXC1, SNCA, MAP2K4, KRT222, DUSP1, PPP3R1, PTBP1, NAP1L3, CUEDC1, CADPS, NCOA7, ENC1, BEX1, ZNF25, DSEL, EZR, SCOC, DDIT4, ATP2A2, DFFA, LRCH4, ATP6V1D, GABARAPL1, LPAR1, LRP5, PLXNB1, ZNF385B, UBXN2A, NUBPL, PCSK1N, TMC6, FCGBP, VDAC1, RASL11B, XK, SLITRK1, ZCCHC12, ELAVL4, MAL2, SYP, R3HDM1, HPRT1, DENND4C, SYBU, MOAP1, SNAP25, PCDH7, PIGX, YWHAZ, RAX2, PFN2, PTPRN, KCNK12, RHOQ, RGS4, VGF, ANKRD18A, SCG2, AMPH, DGKB, CHL1, WDR47, TNFSF14, ITSN1, MT1G, GSDMD, GAD1, CHN1, ACTR10, DNM3, GFAP, MOB3C, EID2, TRIM37, NFKBIA, TUBA1C, PKM, TSPAN7, CAVIN1, SYT4, CKMT1B, TUSC3, SV2B, GPER1, ITFG1, STX1A, CCDC125, FLNC, SLC15A3, ICA1L, WWOX, SYT1, CREG2, CACNG3, ITPR3, REEP1, VAMP2, TCEAL7, ARHGDIG, TMEM14A, LAMP5, AGO2, MCM7, TESPA1, BEX5, PNMA8A, MYBPC1, EML3, LDB2, ZNF786, SLC7A2, PLPPR4, ATF4, CALD1, NRXN1, SCG3, PLA2G2D, FAM107B, HSPB3, SERINC1, SLC9A6, MAP4K4, GABRA1, CRYM, FKBP1A, NDRG4, DENR, PARM1, FAM229B, ATP6AP2, SLITRK4, ITPRIPL2, WASF1, PNMA2, DACH2, MRAP2, NSG2, PRMT2, MAGEE1, NIBAN2, LDHA, ITPRIP, SCG5, NCALD, UQCRC2, SUB1, GSDMB, KCNN3, SCN3B, ARHGAP32, MXD4, TSPYL1, MT1F, NSG1, PLOD1, PAK1, HPCA, ZHX3, CYP4X1, EPB41L3, FAM234B, TPM2, SMIM43, RGS1, ATP2B3, LRP11, TMEM178A, DIRAS2, SPCS1, OPA1, NSF, MID1IP1, PDGFRB, ACSL4, UCHL1, GAD2, GABRG2, OXR1, CD151, ACACB, ARID4B, CBLN4, SC5D, TAGLN, DDX27, RCAN2, MYT1L, ARRDC2, CMTM3, CDK11A, RAD51, APLNR, ELOVL4, PCLO, NLK, CRACDL, NELL2, BCAS1, SGIP1, NECAP1, ZNF771, HSPB1, OLFM3, CAP2, ANLN, STMN2, SLC39A10, NFIC, SPHKAP, AEBP1, CPNE4, STXBP1, RNF213, SPACA6, VIP, CCDC9B, STEAP2, CAMK1G, ZCCHC24, BASP1, CHST6, SLC6A15, ZNF365, PIP4K2B, MT1H, PREPL, CD44
Column: 12967_2023_4254_MOESM4_ESM.xlsx-DEGs_in_GSE132903-The_details_of_DEGs_in_GSE132903

Genes (102): VDAC1, UQCRC1, RTN4IP1, CISD1, PREPL, IMMP1L, C6orf136, PEX11B, ACOT7, FOXRED1, PCCB, AK4, NIPSNAP1, SARS2, GLS2, NIT2, SERAC1, MPST, GHITM, SLC25A32, TDRKH, NDUFA5, CROT, COX10, NT5DC3, IDH3G, TSTD1, HPDL, OCIAD1, ADHFE1, MTX2, SLC25A12, DDX28, NOA1, MRPL10, OAT, CLYBL, HSD17B8, SLC25A31, SUCLA2, CYP27B1, MECR, RFK, MTCH2, THNSL1, FASTKD3, DNM1L, PDP1, METTL15, SLC25A27, CHCHD6, OXCT1, ABCD2, STX17, COQ3, SLC25A22, ACSS3, FABP1, DLD, COX18, COQ4, SPHKAP, GLS, PDK1, BDH1, SPR, MRPL15, CKMT1A, ACCS, TIMM13, CAT, DMGDH, PMAIP1, IDH2, ALKBH1, MTFMT, OGDHL, LETMD1, STAR, OPA1, BOK, ME3, NIF3L1, TMEM177, AFG3L2, PRSS35, XPNPEP3, PTCD3, TSPO, COQ6, VDAC3, SLC25A14, QDPR, MTHFD1L, CMPK2, SERHL2, GSTZ1, MDH2, SPG7, BCL2L11, MRPS25, TRAP1
Column: 12967_2023_4254_MOESM4_ESM.xlsx-mitoDEGs_in_GSE122063-The_details_of_mitoDEGs_in_GSE122063; 12967_2023_4254_MOESM4_ESM.xlsx-mitoDEGexps_in_GSE122063-The_details_of_mitoDEGexps_in_GSE122063

Genes (88): CISD1, TDRKH, TIMM13, COX10, LETMD1, ACCS, FOXRED1, UQCRC1, IDH2, SUCLA2, COQ4, SPHKAP, PDK1, ABCD2, DNM1L, AFG3L2, MDH2, CLYBL, C6orf136, NT5DC3, DMGDH, IDH3G, RTN4IP1, SARS2, TRAP1, PREPL, SLC25A22, OXCT1, MTFMT, GHITM, MTX2, MTCH2, SLC25A12, DLD, SLC25A27, COQ6, OCIAD1, HPDL, BDH1, BCL2L11, COX18, SLC25A14, NDUFA5, CKMT1A, COQ3, TMEM177, PTCD3, IMMP1L, ACOT7, HSD17B8, CMPK2, SERAC1, OGDHL, NIT2, RFK, OAT, FABP1, VDAC1, GLS, MTHFD1L, TSTD1, MRPS25, PRSS35, PCCB, VDAC3, SLC25A31, DDX28, METTL15, NIF3L1, SLC25A32, ME3, CROT, MRPL15, NIPSNAP1, SPG7, CHCHD6, PDP1, OPA1, XPNPEP3, ADHFE1, GSTZ1, STAR, NOA1, FASTKD3, GLS2, THNSL1, PEX11B, MECR
Column: 12967_2023_4254_MOESM4_ESM.xlsx-down-mitoDEGs_in_GSE122063-The_details_of_downregulated_mitoDEGs_in_GSE122063

Genes (14): SPR, AK4, TSPO, MPST, ACSS3, CYP27B1, PMAIP1, SERHL2, STX17, BOK, MRPL10, CAT, QDPR, ALKBH1
Column: 12967_2023_4254_MOESM4_ESM.xlsx-up-mitoDEGs_in_GSE122063-The_details_of_upnregulated_mitoDEGs_in_GSE122063

Genes (22): NUBPL, UQCRC2, PNKD, CKMT1B, HIGD1A, SYNJ2BP, TSPO, OPA1, SPHKAP, SUCLA2, ACACB, PREPL, ACSS1, NT5DC3, SLC25A18, MRPS30, VDAC1, COX19, TOMM20, CKMT1A, OXR1, PEX11B
Column: 12967_2023_4254_MOESM4_ESM.xlsx-mitoDEGs_in_GSE132903-The_details_of_mitoDEGs_in_GSE132903; 12967_2023_4254_MOESM4_ESM.xlsx-mitoDEGexps_in_GSE132903-The_details_of_mitoDEGexps_in_GSE32903

Paper: PMC10334674
